Paper: PMC12293107
Source: Rummagene, which extracts columns of genes from supplementary tables. Genes are given as human symbols even where the study used another organism, and not in the table's order.

Column: cimb-47-00555.nxml-Table_1-Names
Genes (7): IGFBP5 GAPDH ACAT2 KLF4 MYH11 TAGLN CNN1
